Paper: PMC4650817 (part 2 of 4)
Gene lists read by software from the paper's tables and supplementary files (Rummagene). Names were converted to human gene symbols, whatever the organism studied; row order is not kept.

Column: srep10204-s2.xls-IndividualClassifier_BRCA-Unnamed_10
Caption: Supplementary Information
Genes (2067): ADD1, CDH23, NRXN2, ZNF429, NCOA5, PALMD, FLNB, RNF213, PDE4DIP, ARHGAP29, RAB40A, GP1BA, UBE2Q1, AARS2, ACVR1B, LCMT1, ELOC, CHEK2, ZNF668, FOXJ3, KCNQ1, ARHGAP23, RB1CC1, CDH8, HAS3, NCAPH, LCK, CAMK2D, PPP2CA, CTNNB1, CXCR4, SNAI2, MOGAT3, HSPB1, DNAJB7, DNAJC9, PSMA1, DHRS2, PIK3CA, SPRED3, LYSMD3, CDKN2A, TICRR, JAK1, VIRMA, PLCG2, CTNND2, PLEKHG6, FMR1, SACK1A, RREB1, ACTN2, KCNT2, OPRL1, PNMA8A, NBEAL1, RPL29, NEFM, OR2T34, MRTO4, ZKSCAN1, STK11IP, BEST1, SHANK1, FRMPD4, FAM169A, PPM1D, RP1L1, CASP8, CT47B1, GAB2, ARHGAP12, MAPRE3, H2BC3, AHCTF1, CNTNAP4, CYRIB, TUBA1A, PDE11A, ZFR, PELO, ANKRD12, SULT1B1, SCYL2, TAOK2, GAGE10, FERD3L, ULK1, RPS27L, CPEB1, TRAF6, ARID2, NFIC, SFTPC, TYW3, STXBP2, RFPL1, KCNJ12, TLCD3A, ZC3H4, EXPH5, TSGA13, CYP7B1, ESR1, MTOR, XPNPEP3, FANCI, GATA3, RP2, SLC20A2, CDH9, ADPRH, PHB1, ZNF675, CCT6B, EPHA6, SMAD4, LGALS14, PITPNM1, DCP1A, FUS, DNM1L, TTC9, SF3B1, PRUNE1, PRCC, ITPR1, HSPA14, TRIM23, ADAMTS13, SMCR8, WWC2, EFNB2, OBI1, PCNA, GPI, ARHGAP32, AKT2, TAX1BP1, TECPR1, RAD51, ABL2, ARL6IP6, NOP14, NMT1, AFF2, TFCP2, SPEN, RPLP0, TBC1D2, RCOR2, CHKB, NLRP11, HSP90AA1, EIF5, NES, TNFAIP3, BCL6B, PKN3, CTTNBP2NL, ERBB4, MAP3K1, ACP6, POLQ, KLHDC9, PIK3R1, LRP1B, GNRH2, CSTF3, MAG, MAGEC2, FBXW12, DCP1B, HCN4, TBX3, LYPD5, ROBO1, COL4A2, MORN1, PHF14, VCP, SOCS6, VPS13B, KRTAP9-9, TRAP1, BRD9, GJB3, DNMT3B, OR1A2, MLH1, OR11L1, CD1B, TG, MAGEA12, PLD2, MXD1, MYO5A, TCF20, BCCIP, NAB2, GPR162, DMC1, EVI5, TFRC, CPAP, PTPN12, ENO1, PIK3CB, USH2A, INTS6, CREB1, L1TD1, ASTN2, TRMT6, OR10Z1, MRFAP1L1, DYNC1LI2, TNFSF4, MECP2, RRP12, IL2, N4BP2, EVPL, CKAP2L, MAGI1, PDE2A, IREB2, KIAA1191, DNAH10, KCNN2, CHUK, WRN, EPC1, PTBP1, RIMS2, APOBEC3G, SPAG5, CUL4B, SHCBP1, GCC1, MAP2, SETDB1, MRPL24, GRHL2, HOXA1, MYO7A, BMX, LUC7L2, TFPT, ZNF425, GATA2, SDK2, NEB, DDX18, OTUD3, SCN2A, ZNF384, NMT2, NPY1R, RRAGD, ASCC3, TC2N, ANAPC10, LEPR, COL23A1, ITGB3BP, TAF9, MYT1L, LILRB1, MAPT, UIMC1, HBB, XPC, BTN3A3, CEP350, ANLN, EFHD2, HECTD1, PTPN22, CBR1, BAG3, AIMP1, ZFYVE19, TNS3, CD2, CENPT, SP3, IGSF10, HDAC2, PLA2G4A, SAAL1, GPR143, CDK5, HSP90AB1, ZNF577, LYN, GABRB2, RBM19, IMMT, WIZ, LIG3, KCNA1, MED15, NDUFV3, TIMP3, MAPK1, ZFP36L2, SIGLEC7, AATF, ACTG2, COL14A1, PLEKHA6, ESPL1, USP10, FUBP1, CDC25B, FEN1, SASH1, ARID1B, SF3B2, FARP2, FHAD1, FMNL2, ZNF217, CSNK1A1L, ZNF644, IL6ST, LAMB1, OR51E2, MRFAP1, ARFGAP1, CCDC27, SELP, BLM, HMGB1, RPTOR, CCNQ, SLC35A2, GRPEL2, ACO1, DHX30, ARFGAP2, PRKCQ, HECTD4, LELP1, NUFIP2, COL6A6, UQCR10, RICTOR, GPATCH8, SIT1, NUDT21, EIF2S2, MYOM1, POLR2F, CDK13, CCAR1, SMCO1, USP9X, ETAA1, GRM3, BRF1, MAP2K1, RS1, STAG1, RIN2, MEF2D, ABCA1, ZNF43, BCORL1, KCNK18, HUWE1, TBL1X, LHFPL4, WDR74, SCN8A, PAK1, ZDHHC5, ADCY9, ZNF184, TJP3, NHSL1, ATXN1L, H2AC15, PDS5A, JAK3, HLF, KAT5, NOL8, OR4C12, MLC1, KCTD21, DSG1, POM121C, PCSK9, TMC5, GLI3, ALDH1A3, SRXN1, SRGAP1, RAG2, PIP5K1C, INHBC, EIF3D, TOPBP1, ENTR1, MARCKSL1, LIME1, EIF3K, DLGAP4, RNF220, INTS1, MIA3, MTMR3, TMTC4, PCDHB7, AP1M2, CNOT12, DYNC1H1, MAST3, KRAS, SIGLEC5, NFKB2, TNIK, FCRL3, BLK, PHLDA1, SLC25A16, PRR27, IQGAP3, ADGRV1, PLCL1, APOBEC1, DYRK2, MRPL43, MAST4, DAXX, HRNR, CRTAP, MED13L, PPFIBP1, KLF4, GYG1, HDAC6, CUL7, H2AC11, H3-4, CYP19A1, AKR1C2, TOR1AIP1, ETV6, LARP7, REPS2, HSPH1, PNO1, CASP3, THRB, CRYGC, WIPF2, CHAMP1, NAV3, CD1E, FNBP1, APLP2, ARRB1, RGS16, TRIM13, TREM1, WWOX, MX1, RPAP1, MAP3K4, DAPK2, DMXL1, H3C2, CLEC10A, ACLY, LIPN, LCT, UTP14A, LSM5, NCKAP1, SSRP1, BCL2L1, VEZF1, ANK3, NCOR2, TCL1A, USP34, CCND1, PHLDB2, TAF13, RHO, HNF1A, FGF3, NBR1, NEIL1, MAT2B, CAMSAP2, CDK2, DDX54, EPHB1, TTN, USP32, TSG101, DAPK1, EPS8L1, SLC22A14, PCNX2, DLGAP2, PHF8, NBL1, NPTN, BTF3L4, FNBP4, RBM39, CATSPERT, TLR7, IL1RAP, EGR1, IGSF3, XKR5, DGKB, POLE3, BCR, RALGDS, F5, CBX3, NKRF, ATRX, RET, DPEP1, SEMG1, OR4C16, ZNHIT6, LPIN2, RAB11A, UNC13C, ESRRG, PCNT, CANX, ARID1A, NRP1, POTEE, TSSC4, DCHS1, ZNF736, BCL9L, GLT8D1, KIAA1210, PCSK5, FANCF, PHC2, BABAM2, L3MBTL2, NPR3, SEC16B, DTX2, RARS1, BRPF3, PLCZ1, CHD8, NSD3, PNPO, HGS, ZDBF2, TGM4, ECD, CAD, TGM2, CLEC4E, TPM1, CCDC146, SLC4A11, GRIK2, FOXK2, NID1, MATN4, ZFP36L1, GLCCI1, CD19, SLTM, GTSE1, CAMSAP3, ABCA10, STK38L, ENPP4, PPP1R13L, ST6GALNAC4, SERPINA1, USP47, SAXO5, OSCP1, ACOX3, PSMD9, GRIN2A, PHC3, IL2RG, NUMA1, FOXP3, BAHCC1, CFAP44, MCTP2, CDK4, TASOR2, RHEBL1, SRP14, GCN1, HLA-G, CBLB, ITPR3, SRPX2, NFRKB, CTCF, YLPM1, PYHIN1, DDX46, MAGEA1, CTTN, SNTB1, FAM47C, RECQL5, BOLA1, TBC1D8B, CLTRN, OTOF, RIMS1, MDM2, TOP1, CHD3, NOLC1, RBM26, INSIG2, MYBPC2, THOC5, KIF23, PRPF40A, MCM3, MTERF3, DNAJB5, SOX11, CBFB, ZCWPW1, OR2T3, IGF2BP3, GABRB1, TUBA1B, DHX57, NEK3, RAD54B, ZNF69, C12orf57, FIP1L1, NUMBL, ASS1, DUS3L, FANCB, PPP6R3, PTCHD3, LMO4, TMEM89, USP13, SNX2, PRKAA2, MYL12A, IQGAP2, CEP128, KCNK9, NMS, MAP3K8, HPSE, CDC27, SLC3A2, RPL35, SMG1, ANTXR1, RPUSD2, USP42, TXK, RUNX1, DHX9, GAB1, SUPT5H, SACK1H, ASXL2, PKP4, PMS1, CAPN2, PDCD4, SUPT6H, SRCAP, SPTA1, C21orf58, ZBED4, YY1AP1, CCNA2, MGAT5, NSL1, HSDL2, SPEG, MUC5B, RPS6KA2, EPB41, OR5AK2, SOX14, ZNF462, ESYT1, CIMIP2A, SYT4, H1-5, CCDC66, NCAPD3, TES, LRBA, CAP1, SPRED2, MYO6, TLN1, NR1H2, LIMS1, UTP20, MUC2, GOSR1, CHD1L, TYR, CDK11B, FER, UBE3A, EDC3, TFPI2, FSD2, RPL36, PTEN, CDKN1A, DVL3, CCDC82, HCFC2, PPP1R12A, RAB35, ATP1A4, KRTAP10-7, PDE6G, CASP6, KRT6A, CA11, IRAK3, PLEKHB2, PCP2, YWHAG, UPF3A, MEOX2, MYO1B, PSMD1, PGK1, GOLGA6L2, ILF2, LENEP, CD74, AHSA1, SNW1, DHCR24, ANK2, DALRD3, EIF2S1, RGS22, MYBPC3, GNAI2, CSH2, TEC, PGRMC1, OPN4, HERC2, IL12A, CNOT3, FRMD6, H2BC21, CDC25C, AP3B1, SYDE1, LIMS2, PSIP1, EEF2, TPD52L2, NECTIN2, TANK, TTC9C, SLC66A1, CYTIP, BUB1B, DDX17, STAU1, INPP5A, KIF24, NCK1, TRPM6, ANO5, RAD9A, TERF2IP, COBLL1, ARHGEF6, PKNOX2, DCAF4L2, MED12, FSHR, DMAP1, CDV3, HLA-B, NVL, KRTAP2-1, CDKN1B, GEMIN5, MAPK11, SEPTIN10, SF3B4, GGT1, OTOP2, SNF8, SNX5, EIF3A, NIN, KDM4B, DYNC2H1, MCOLN1, NHS, PPL, PARP2, PDE5A, SMARCAD1, SHC1, PDGFRB, NBPF1, CCL13, NKX3-1, GYPB, ZNF318, TECR, TBC1D21, XRCC6, LAMA2, FLG, PTK2, DDX6, NIBAN2, EGFR, QPCT, ZNF76, ZNF3, CCND3, EIF4B, ACO2, ZFP28, NIPBL, CSNK1G3, BSX, CELA1, PTPN11, EDDM3A, MED26, PACS1, DAP, DNAH5, SRC, CTNND1, DTL, RPS14, NCAPH2, ATP6V0E1, DMRTA2, CAPN3, VEGFA, TANC2, EEIG2, ZNF841, GRB2, PPIB, DSPP, DAP3, TMED10, TPI1, CST2, TSC22D1, DUSP9, CYP2A13, MAP4K1, SNAP23, PYGL, FAS, FHL1, CCT3, ITGB1, RELA, ANKRD36C, AKAP11, GIGYF2, ZC3HC1, MS4A2, HINT3, TLE6, MSH2, AP2M1, MAX, H3C3, CRTC2, SIK2, VPS13C, SMARCA2, TRPS1, SPATA6, BRIP1, RAB9B, ELK3, HMMR, LIMK2, SLX4, FOXA1, CSNK2A2, SETX, SOS2, BMPR1B, NR4A2, MYPN, PRKDC, TBCC, GINS2, PHKA1, CXorf65, HDAC3, FBXO4, SMAD3, TP53INP1, ILK, NPHS1, ABCA4, PRKCD, FANCD2, GPSM3, ITPKB, FANK1, PEX10, PRPF3, SLAMF7, STK11, DOCK11, DNAH8, NKTR, SNX29, H2BW1, MNAT1, LCP2, MCC, ERC2, LCE2B, CFAP53, LCE1D, TRIM11, BCL10, PAX3, MTRR, KRT7, ANKRD2, PLEC, KHK, AQP4, LBR, HTT, BTBD7, RPS6KB1, SEC31A, PI4KA, TNF, DMD, ABCC2, KIF13A, MYBPHL, NR4A1, MYH1, CD274, RBM23, KDM6A, TOP2A, PKHD1L1, CAPRIN1, OR2G3, JTB, BRDT, ZCCHC12, DST, KRTAP17-1, GOLGA2, MYO3A, TM4SF1, DCST1, SRRM1, ARID3B, ERCC2, RPS6KA6, XRCC5, AVPI1, PDE1C, TNRC18, KHDRBS1, ATP1A3, PRRT2, ACIN1, NUDT10, KLHDC8B, INSL5, ELOVL5, ADNP, ICE1, TLE4, TRMT1, KLC4, KIAA1328, CILP, STAG2, ANXA13, ZFPM2, ZEB2, ZNF626, SLC9A1, NUCLEOLIN, EPDR1, GNE, MEF2A, PRPF19, ATG7, RBBP6, MRE11, FRG1, PIAS4, ACTBL2, RBMX, SHD, SPAST, MKRN3, VDAC2, MCM4, H3C12, ZNF609, RGS7, SSX3, KIF21A, RHOA, TXLNB, RGS5, TNPO2, NPAS4, NBPF9, CIRBP, H2AC17, TFAP2A, TP73, DDR2, IFNG, UBE2V1, PAGE1, ATP7A, ERBB2, COL22A1, SORBS2, OR8H2, ESAM, PGR, PPP1R14A, ATCAY, PLEKHM3, EFCAB7, SOD1, MED23, AHNAK, SACK1F, IFI27, LPIN1, NSD2, ZNF598, DZIP3, NAV1, TNS1, KMT2A, MYB, KLRC1, FGFR2, DES, HSPG2, TMC8, PIKFYVE, ATXN7L1, S100A4, WFDC5, PABPC3, WDR43, PDCD11, OR5T1, IDH1, FNIP1, ASH1L, GATA1, HNRNPA1, SEMG2, CD300A, RANBP9, BRCA2, HDX, POTEF, UBR5, DOCK5, HDAC5, TUBA4A, LIG4, DEFB113, DOK5, RAB3GAP2, JAK2, MED22, NDUFA6, SAT1, CARMIL1, SMAD2, SP1, SMTN, BACH2, CACNB2, FAM168A, DNPEP, FOXK1, PPA2, ZNF420, PTGS2, APOB, GAL, EIF4A2, ATP9B, MPP7, IAPP, OR2T2, ESF1, DDX42, GPS2, SYNE1, ACACA, RGS4, NAT10, SCGB1C1, GRIN2B, FMN2, BRAF, ANKLE2, CYP4F11, RANBP17, AMELX, GIGYF1, PIK3CG, NCOA3, MARVELD2, ATF2, SLK, TOMM34, RAI1, AVPR1B, JUN, MAP2K2, WT1, SYT11, ZNF248, STAT5B, USP8, ZNF687, STRAP, IFNA2, MTSS1, CCDC87, DEFB129, MAPK3, AQP7, MIF4GD, ZMYM3, FRA10AC1, COL12A1, TAF1, GRIPAP1, RRM2, ASH2L, CECR2, SLC9A6, RPS6KA5, SACK1D, KRTAP3-2, DYNC1I1, RCSD1, PCDHGB6, BSN, ECE1, LETM1, SERTAD3, NRP2, DLC1, SELL, ODF2, LPGAT1, GAB3, NEK5, PCDHGA1, PAK3, KRTAP4-5, LGALS9B, TMEM38A, OR10Q1, ATG4D, PCDH9, RPL5, XIRP2, TSPAN33, AHR, UBTF, TMEM200A, OR13G1, GFPT1, ARAP1, ANK1, SOS1, OR1J1, RERE, BCO1, ECHDC2, NUP214, HPS3, PCYT1B, TH, LIMA1, OR6A2, SETD2, ATP13A4, NCKAP1L, BCOR, TRMT10C, MERTK, H2AC1, PDPK1, INSR, DNAH12, IMPDH2, CPAMD8, ARHGEF18, ESR2, VCX3B, CENPK, CIAO2B, ERC1, CAPSL, SLC38A10, RAB36, S100B, ARHGEF7, MST1, SLC35E3, NDUFAF1, FUNDC1, RAD50, UBC, MDC1, FAM47B, RBM12, CEP68, HAUS5, IFT20, SCYL1, ATAD2B, FOXO4, ENSA, ASAP1, SLC35B2, SCG2, ITPR2, NKAIN2, OR2L2, EIF3I, TSEN15, BUB1, YTHDC2, CHRNA3, PHF3, MDM4, ZNF296, TBCD, OTUD4, FCER1A, CDC42, LGALS13, DLG1, SCN7A, AKAP4, EPB41L1, SPP1, BCL2L11, HRCT1, SLC12A5, CHD2, OR12D3, ODF1, YBX1, SLC25A4, HMGN5, RASA1, CTSA, PREP, COX6C, PASK, VRK1, LCA5L, MARK1, IGSF1, CRAT, PANK4, ZNF678, THRAP3, ZMYND8, TRIP12, KNG1, IBTK, IQCF6, DOCK7, TNFRSF11B, TRIT1, PNCK, SUGP1, PRMT1, NUP205, GSTP1, SPIN1, ADRM1, PIEZO1, DUSP16, MAP3K20, WDR47, ITSN2, RPL18, FASN, JCAD, FLII, BABAM1, EP300, TPRX1, ITGB4, MSH6, CNGA2, CLTCL1, ATP23, RPGR, E2F1, PBX1, CKB, GSK3B, ERCC3, ATP11C, ZMIZ1, PHF6, RETNLB, ELOA, YWHAZ, VASN, GRIA3, SARS2, HIF1A, PPIH, HERC1, ZC3H11A, POP5, NET1, ITGB3, TNFRSF21, ELP1, SPARCL1, ARPC1B, YES1, GCH1, PREX1, SCAPER, RAP2A, ARHGAP6, RABL2B, RAD51C, CCDC185, ELOVL3, MEN1, PLCH1, FLT3, NUDT11, P3H2, TSC2, MDH2, TSLIG3A, RBL1, PHACTR1, RAB1B, CDYL, CDCA3, SLF2, DDX3X, CROCC, RPGRIP1, PLS3, BAHD1, AMPD1, LRRK2, TINAG, ERBIN, PRAME, FAM171B, CAMKK2, TJP2, PLK1, TIAM1, ADAM29, SDHA, TXN, TRPM7, DUOX1, EPRS1, CADPS, PLA2G4F, TOM1, KTN1, SYNE2, RNPC3, MYL11, MTUS2, NOL12, PTH2, TBL1XR1, HUNK, APPL1, TRMT112, AMPH, BCL2, CREBBP, KNL1, DDX55, RAC1, ABL1, SMTNL1, RB1, DTNB, GOLGA3, EEF1D, RWDD3, EEF1A1, LCN10, XRCC3, PDHA2, STAT3, CCDC159, AQP12B, USP44, KIF1B, RPS5, NEXMIF, GLUD2, HTR5A, TBC1D4, CDCA2, EIF3G, ZWILCH, RPS21, DUSP19, SMARCAL1, RANGAP1, CBLN1, WNK3, BRWD1, GPRC5A, ZP4, TRA2B, RPS6KB2, COMMD2, KIF22, AMPD2, MTM1, CNKSR2, DDX11, GLYATL2, CHI3L1, OR51A7, KCNQ5, ENPP1, MAP1A, TGS1, SMARCA4, TP53BP1, SLC37A1, COASY, WSCD2, DHRS9, RAD52, OFD1, MAPK9, TLR4, PLEKHF2, AIP, BAK1, GNL3L, MORC1, PARP1, OR4C15, CCL4L2, MAPK14, ECT2, BTK, CEP55, TMEM167A, TRPM8, NTHL1, NEK9, BAZ2B, ZNF648, DLEC1, ATP9A, AOAH, ERBB3, GAPVD1, NGFR, ATXN2L, BID, BCAT1, FAM133B, PUM2, FAM171A1, REL, MAPK8, PRPF38B, ZFHX3, WDR46, SART3, PAPPA, MLIP, NF1, CD84, ATIC, MUC20, NF2, PRG4, RPS6KA3, DLGAP5, ACTG1, CDC42EP1, GTPBP10, KRTAP19-6, NOSIP, RPSA, FAT4, TCF4, SLFN14, CLTC, PCDH19, UBE2I, KRT17, FRK, RPTN, TAS2R10, BLTP1, ATG16L1, H1-2, KAT2B, LILRB2, MGAM, CTH, WNT7A, ZSCAN10, PLCD1, TRIM6, ECM2, TIMM8A, KRT1, BCL9, KCNH2, PDP1, ZNF281, VPS33A, NOAZFP, CTU2, DLG4, NGF, DIAPH2, CTPS1, IQSEC2, SPTBN2, ZNF540, MAST2, MSL3, CTDP1, TMBIM4, CBX8, INCENP, KIF2C, PARP8, UBE2J1, GPSM2, MFAP1, PES1, FXR1, OR52K2, PLD5, DIAPH3, SHROOM4, SHC3, CPXM1, RELN, PRKG1, DENND4C, DOK4, C19orf33, MAP2K4, AKNAD1, BARD1, CD2AP, PALB2, H3C1, C6orf118, GBP4, OR6K2, DSG3, NDUFA3, STIM1, UBE2Z, DCTN2, HNRNPU, ZNF587, SLC67A1, AMBRA1, RYR1, CHURC1, SMO, UBE4A, NOP2, PIP4K2C, TUBA1C, FHL2, FRMD4A, SIGLEC15, GNPTAB, STK31, FOXM1, WNK1, GIPC3, OR10K1, ANKRD28, KIF4A, SULT1C3, MUC4, RILPL1, STARD3NL, ADA, ARFGEF1, RFC4, FAT1, IFT88, YWHAB, IGF1R, HSPA9, CTNNAL1, PPP1R3B, DENND5B, MADD, REPS1, RAN, PIWIL1, NINL, NEUROD6, ALKBH5, TSC1, IRS1, TCAF2, KRT71, MYCBP2, DNAH14, CD180, PRKCZ, AR, TTK, RPP38, OR2T35, RALY, SECTM1, RAB3C, ALG10, CDC42BPA, LIPE, MEF2C, COL6A5, AP4M1, NHSL3, SST, HDGFL3, KSR1, CFH, VPS36, UBE2D2, CLASP2, BAZ2A, LAMB4, RGPD4, KLF3, MTHFD1L, ZFHX4, MSI1, ALDOC, KCNK4, TFG, POLR2J3, MAD2L2, CCDC34, ATF7IP2, WASHC2C, ETS2, BCAR3, VGLL4, KDM4C, GRK1, TPST1, TRIM55, TRIP10, BCLAF1, EHMT1, TGM1, WWC3, CHD4, SPINT3, RPA2, GHRL, MYO18B, CDK1, KRTAP4-7, SERPINE3, FOXO3, APOL1, IL2RA, ACOX1, PLXNA3, IL2RB, FARP1, RBM47, MCM7, DNM3, ROCK2, UBR4, IRAK1, PCM1, VLDLR, CDK16, CCDC120, ILF3, CYFIP2, F11R, SIPA1L2, KDM3B, RIF1, RAPGEF6, FBXO44, AFF4, GOLGB1, AKT1, OR5P2, PCBP2, TMCC2, SLITRK2, THAP11, HP1BP3, MYH10, EPPK1, ZHX3, CASP2, RPRD2, ATP10B, MYH4, NFIB, HCFC1, ERGIC1, ZNF680, LIF, PXDN, SRPRA, OR4D10, DDX50, AURKA, DENND1B, AXIN1, PTPRD, ACYP1, CD276, EFR3B, SLF1, ATN1, TUBB3, ARF1, TJP1, PLCG1, UPF1, SCAF8, SRRM2, GABRA6, AAK1, POLR1D, PTPRT, ATG2B, AFDN, B2M, NLRP2, SPTBN1, HNRNPF, NUP133, GNB3, RTN4, TUBA3D, MICAL3, ERCC6, KIFC1, RBBP8, NDFIP1, TPR, OR5I1, RBM20, MANEA, ATM, KRT9, SNN, TRIM56, GIMAP2, FBXO43, CDC25A, ANKRD52, CDH1, CAMSAP1, ASPM, ARG1, C6orf62, NPM1, PDE4D, MED13, PRRX1, ERCC6L2, GSTA4, FAM174B, COL6A2, ERCC6L, SVIL, NBEAL2, OPHN1, ZNF682, HDAC1, SCCPDH, UBA1, PSMC6, RPAP2, KDM4A, SYNPO2L, RPAP3, H1-3, C9orf43, KIDINS220, MYH2, SNX3, SPRY3, NEMF, NCOR1, SYNRG, DMKN, DNAH7, PDLIM4, CACNA1C, SAGE1, UBE2A, E2F4, ATG4A, TTYH2, CHEK1, TENT2, ELL, ING1, PAX5, GPRIN2, MYH7, TFAP2E, WDR44, WAC, HDDC2, TP53, SGIP1, LAPTM5, NUAK1, TUBA3C, DOK2, SUMO1, HS6ST1, FGA, LARP4B, ARHGEF2, PML, MAPK6, ZNF41, PTPRB, VAV1, PRKACA, SACS, TYK2, ARID4B, ALMS1, IL5RA, UBN1, EML5, TPH2, RAD54L, CNTLN, FCAR, RPS2, SLC10A3, EGF, C4orf36, KAT6A, NBPF10, LRRFIP1, KRT18, RBM5, UNC5D, GTF3C1, BLZF1, CD5L, IL4R, NEK6, NKAIN4, ASXL3, CALM1, DNAJC13, ZNF438, HLA-DRB1, OR13C4, SIN3A, MLLT10, OCRL, NEDD9, RANBP2, KIF11, NDUFB9, BRMS1, PRDM14, KIF1A, TOX4, HOXA5, MRPL20, XRRA1, AGAP2, RAF1, TMEM170A, KRTAP5-5, OR14I1, CPS1, ANXA6, AZI2, EEPD1, HEG1, DNALI1, RAB1A, ZNF479, ACACB, EIF5B, SZRD1, CIC, ALK, STN1, EFEMP1, FAM135B, ANKK1, SFPQ, KCNJ1, GPR179, LSR, CC2D1A, APC, GGCT, CENPF, CEP170, ZDHHC20, PRPF8, RAB18, INTS8, QSER1, MTDH, VANGL1, PRKAR1A, PEBP1, TMEM184A, IKBKB, MINK1, PRP4K, KCNB1, TSSK3, XIAP, CAMKV, CLIC5, MAN1B1, CLEC6A, FEZ1, GPRASP2, HIVEP1, NFKBIA, HRH1, GPR101, FOXN3, H2AC13, PTTG1, DAB1, AKR1B1, ZNF592, SLC25A5, VPS28, PGLS, MYOZ1, VSIG1, PPP1R12B, RNF182, ZBTB49, TMEM94, TRIM28, SHISAL1, ARAF, NUDCD2, STK25, FLNA, OR5D13, XKR4, RAPH1, SAFB, SELPLG, CDKN2AIP, H1-6, CASC3, NR3C1, NUP153, CASR, ADD3, HELZ, ITGA5, SVBP, AKAP17A, CHRNB2, SNX10, FZD6, P2RX7, VPS54, PLCB4, PKP1, SYNPO, METTL5, BRCA1, ING5, VPS4B, PARD3, ITGA6, TIMM44, HIRIP3, XRCC2, USP36, PLCE1, GLYR1, NFKB1, PDS5B, KIF26B, MYBBP1A

Column: srep10204-s2.xls-IndividualClassifier_OV-Unnamed_2
Caption: Supplementary Information
Genes (245): CNGA1, MAS1L, ARHGEF9, TOM1, PSORS1C1, UBL4B, WNT16, PPP2CA, PROKR2, RB1CC1, RHBG, KRTAP5-5, ERI3, PHAF1, OR10X1, HNRNPH3, ZDHHC12, H1-2, PRSS16, LIAS, CSF3, REG4, ACOX1, SNTG1, AURKC, ARFGAP2, TRIM13, PTGFR, LAIR1, BDKRB1, SMU1, CHD1L, TAS2R1, CLIC2, LRFN5, TDG, HDAC11, ZFAND2A, LPCAT1, NPPB, NR1H3, MMP19, ANXA2, RPA1, RPL32, AMBN, H1-1, STX5, HTR2C, TP53, MARCHF2, XAGE5, TGM3, CNIH4, CDK5RAP1, YOD1, LCOR, TXNDC15, FAM167B, CHML, APTX, DEFB118, GIGYF2, CETN1, KBTBD7, BRCA1, OR5M11, CDC27, SACK1A, GPR119, PNP, NARF, CBLC, GPRIN3, NEBL, RIDA, ACP3, OR52N5, PPBP, ACTL8, TSPYL1, IL21R, CACNG6, PLD5, ATP6AP1, MT4, PSMC3, GSS, FBLN5, GPX6, GADD45B, NR1H4, KRT72, YWHAE, TBX5, HAVCR1, CEACAM7, OR11G2, GET3, ATG3, CCDC87, ADGRG5, S1PR3, P2RY13, QSOX2, TMOD2, C9orf72, GDF3, KRTAP10-9, JCAD, GPR141, PDAP1, ANKRD7, SLURP1, TINAG, IRF2, MADD, GABRA6, AOC2, RTL6, CFAP77, ODAM, PAGE2, PTMA, B2M, POLR2I, EPHA7, GGA3, SYNGAP1, CDK1, GPHB5, HASPIN, TKTL1, EIF3E, TRA2B, OR5D16, CBLN4, PPP2R1A, GPS2, NCF2, ZNF706, CREBBP, MUC7, PCDHGA10, EIF2B5, TBC1D21, CYP11B1, FAP, ADGRE3, MEIG1, CASP5, CDK12, MYF5, OR6A2, ZNF70, C8orf76, OC90, HKDC1, KCNJ15, NXPH2, ZNF16, TRAF1, HEPACAM2, RNF157, NFATC2IP, EZH1, SPR, CXCL8, ANKRD35, C19orf53, KRTAP19-4, FABP3, FAM24A, OR5AK2, CSF2RA, EFEMP1, PRRG3, DAD1, SMARCB1, G6PD, ARHGEF38, NLRP4, LPAR4, BRD2, NEUROD1, ANGPT1, HOXD10, DUSP19, PAX3, DNAAF4, UBC, RIMS4, KCNS3, RS1, ITGA2B, CRTAC1, STK38, ADAMTS14, CENPP, MSMB, SCAMP3, UIMC1, LZTS2, KCNJ1, HNF1B, PDE6H, WIF1, GMPR2, AP1M1, TACC3, PRPH2, RB1, STUM, SCEL, TMPRSS3, SDC1, MYL4, DOK2, BOLL, FMO5, OR5H2, HAS2, MRPL42, KLK7, CEACAM18, ERCC6, PQBP1, STAU1, EGFR, ARMS2, EPS8L3, PREP, MGRN1, STARD6, COL9A2, FAM171B, ALG10B, LRRK2, COX6B1, C11orf52, MAST3, PSME1, CPXCR1, FBLN2, ZDHHC23

Column: srep10204-s2.xls-IndividualClassifier_OV-Unnamed_3
Caption: Supplementary Information
Genes (650): TGFBR2, TNFAIP3, ECE1, ABLIM3, H4C11, NOLC1, SLC12A6, GSTA1, SLC45A4, PRC1, ZNF800, H2BC17, FAM114A1, OR1K1, ACTBL2, COPA, HEATR1, SH2B1, BBX, TJP1, ZNF706, POLA1, TNS1, NKTR, SPP1, PDCD5, KHDRBS1, LRRC47, FGFR3, FMO5, BRF1, NDE1, SMTNL1, ROBO1, SRPK2, WDR74, RCSD1, LARP7, USP15, POLD3, ELOA, DLG4, PLEKHG4, PPP6R1, MAP3K5, POLR1F, ARPC1A, RBBP6, ANKS1A, MRTFB, CAP1, RAPGEF2, CTR9, EPHX1, KCNIP3, TAF6L, PRPF19, VPS18, RAPGEF6, OPRD1, CLVS1, NUDC, HTATSF1, UBAP2L, DNTTIP2, TUBA3C, G6PD, ADSS1, ABCF2, FGFR4, OR5V1, TLE4, PPP1R11, MYH13, GLI3, DNER, ABL2, UBC, ZBTB5, SERPINA3, LIMK1, RICTOR, EPC1, FBXO28, CLIP3, RASAL2, PXDN, EPHA1, IQSEC2, SSRP1, CHD6, EDC4, TARDBP, CEP95, ACTC1, RHOC, RIF1, HPCA, MAPKAP1, BRD9, PKD2L1, GRB2, DST, KIF21B, SH3PXD2B, GABRB1, PPP1R9A, FLG, WBP11, PTPN3, ZNF185, PAK2, ACIN1, MYCBP2, STK24, MAPK8IP3, COBL, AFF4, ATP13A1, RBM15, ERBB3, P2RX1, RAB11FIP1, TBC1D2, EIF3K, MBD1, CC2D1B, TRPS1, APOB, RIOX2, DHX8, KIF18A, DYNC1I1, MYH7, SASH3, CYP2E1, TMEM94, SCYL2, TYK2, PENK, IQGAP3, EGFR, STAT6, DENND4C, TOP2A, MED13L, ZNF318, PTPN12, MC2R, RSRC2, TBL1X, DCK, PCM1, PTCHD3, DUSP19, BPNT1, ZEB1, CEP170, HUWE1, CENPF, H1-10, LARP4B, CSNK2A1, HCK, CEP72, DSG1, RDH5, RBM47, ECT2, MTUS2, IRAK1, PTER, ZNF777, MATR3, PROM1, PRR15L, USP21, ATF7, FUT9, SPECC1, TRIP11, SIX4, EIF4ENIF1, PEBP1, ALB, STAT1, RAD23A, MID2, CETN1, TENT4B, PHF3, NCOA6, RBL2, ARID4A, KIF21A, FLT1, DUSP9, BMX, RAB11B, EPHA2, FABP3, CALM3, TMEM209, KIF24, CDC25B, PNN, TAOK3, ZKSCAN5, DTX3L, PHC2, CDK1, HERC1, RNF220, KYAT1, KCNE3, ZNF691, DDX5, ANXA2, CD244, ATIC, CXXC1, ZEB2, ELF1, GTSE1, ZNF354A, ARFGEF1, LGR4, CARS1, LYN, NES, RREB1, TCF12, CLGN, SLC25A4, CKAP2, TP63, STMN2, VGLL4, TP53, SPR, WRN, MAGEA1, ZRANB2, ANKRD11, SLC5A7, IGF2BP3, SACK1D, SLC23A2, LDLR, GPR34, NRXN1, CPNE2, GABBR2, REPS2, RFX5, JPH1, SMARCAL1, CREBBP, DARS1, RPP40, SUPT5H, TANC1, CYP2A13, RB1, POLR1G, SHROOM2, TRPC3, MORC2, STAG1, H2AC11, AMOT, TRIM39, DNTTIP1, TTN, ABCC4, PCDHGA5, SMC5, MAP4, F9, ZNF462, CDK13, KRT13, EVL, CHAMP1, CDA, STXBP4, TSC22D2, ZNF407, LCT, CORO1B, MTERF3, RABGAP1L, CYFIP1, PTPRF, DAB1, CD2AP, KRT6B, F2R, NINL, TARS3, KCNN1, SMU1, SDCBP2, MYH1, NIPBL, CAD, GSTA2, LRPAP1, EVI5, ZBTB16, ABCA1, B4GALNT2, EPB41, TFRC, PRR11, CDC27, SLC8A1, TMEM200A, BID, MACC1, DPM1, GMEB2, PTPN18, H2AC17, ASH2L, RSBN1L, TBC1D25, ZNF222, GGA1, SPTB, ACAT1, GNPAT, YTHDF2, LZTS2, VWA3B, CNTRL, TBC1D5, CALML5, CNOT12, PYGO1, SSX2IP, MYH2, HS6ST3, PUM2, PKP2, IRS4, H1-6, PIK3CB, HCFC1, MYL4, RBM10, DNAH5, NSMAF, ACAD11, TCOF1, KCNJ1, EIF4G3, MAML2, RHOT1, PIKFYVE, UXS1, SCML1, RNF169, KRT6A, ADGRB3, FHIP1B, IQGAP2, UBE2Q2, USP14, VPS13B, WDR44, CTNNB1, STMN4, AP2B1, AHNAK2, ZNF16, SPRY2, ZSCAN10, APC, RALY, CEP192, BAG3, HAGH, ICE1, PGM5, SRRM2, PRKAR2A, LAMA2, ABL1, LIMD1, ZNF264, SLC9A7, CDK17, ERCC6L, NUP42, SCAF1, STAT5B, ZNF718, PRPF4, WNK1, PSD3, BIRC6, SUPT6H, TRIOBP, NFKB1, FHOD3, NUP153, RBM7, ZNF354B, IRS1, HSPA4L, PASK, SSH1, IDE, CENPE, IL4R, KCND2, EPOR, ACVR1, DDX39A, COBLL1, MTDH, ABCB7, SCN3A, HBD, PLD1, EP400, S1PR3, NBEA, RASGRF2, WNT4, DDX46, UTRN, UBLCP1, PRUNE2, TIAL1, CEP350, BOD1L1, MS4A1, POLR3E, RPAP3, CIZ1, MGA, ABCF3, MKI67, CHD8, EXOC1, ASAP1, BST2, NUP98, PDXK, SGK1, AHNAK, RAP1GAP2, IK, HJURP, PLXDC1, PTDSS1, FGA, PINX1, BEND3, RPRD2, BACH2, ARHGEF7, LARP4, MAP3K7, MOSPD2, ERBIN, FAT1, GTF3C4, ROS1, LBR, DDB1, TPM2, ZBTB20, FANCM, SPTAN1, TICRR, SOS1, LNPEP, CTCF, WDR47, SIN3A, STAT2, NDFIP2, NONO, AKAP4, SRRT, RRAS, CIC, PDLIM4, MYRIP, MYH4, NUMA1, NRAS, LAMA3, NOC2L, BMPR2, VPS13C, GTF3C1, EFNB2, DMXL2, TUBG1, LRRK2, SNRK, PTPRZ1, ASPM, LRFN1, CRACD, ATP2B4, KNTC1, MTCL1, PRKAA2, SERPINB5, PREX1, SMC4, GOLIM4, PPP1R10, SRSF11, AKAP6, ABRA, ALPP, SH3GL1, COPB2, LAMA4, XPOT, DEPDC5, TIAM2, PSMD10, TPX2, MYOM3, ANXA6, CUX1, MED1, CYB5R1, TTK, SEC23IP, CHMP1A, UBR5, MAP7D2, ARHGAP35, TMC8, ADCK1, FAM13A, FAM47C, MYLK, KAT6A, TTF1, DDX24, HIVEP1, KTN1, CARTPT, PRKCG, NAV3, WDR75, PITPNA, COL6A2, FRMD6, BRCA1, NEURL4, AACS, SRRM1, NDRG1, RING1, SPEN, SON, BAG5, AKAP13, EIF2D, BLM, RPS6KB2, SALL4, KIT, MARK2, HSPA14, MYO18A, SLC4A7, TUBA4A, LRRFIP1, RAPH1, LMNA, PKLR, SETDB1, ZC3H14, FANCE, OSMR, ECH1, SARS2, FLNC, ZNF583, ARHGEF40, PPIG, MLH1, ACP6, ADCY9, RYR1, RIPOR1, HAT1, SPATS2L, CASP14, RSF1, IRF3, PKN1, DYNC1LI1, CBX8, IRAK3, CHD4, CSF2RB, NAV1, LIMA1, HNRNPA1, SNCAIP, BCLAF1, ARF6, ABCA8, ITGB7, MAGED2, KCTD8, PLA2G4A, PPDPF, SCAF11, MON1A, ARHGEF11, GLI1, GAB2, SLC20A1, DAGLA, POU5F1, PRKCI, MDC1, HRNR, MED22, ZNF609, CAMK2B, AHCYL2, H1-1, MYPN, RPLP1, PTEN, PAK3, BLVRA, PARP10, BRAF, MT1B, CAMSAP1, YWHAG, H1-2, ZC3H13, YTHDC1, FCHO2

Column: srep10204-s2.xls-IndividualClassifier_OV-Unnamed_4
Caption: Supplementary Information
Genes (492): SOSTDC1, PTPRZ1, PTPN18, GSS, KRT4, PQBP1, OR8H3, ZFTRAF1, PPBP, GORASP1, CACNG6, MRPL42, LRFN5, TUBA3C, SETX, PELI1, GPR132, CLDN18, PRR11, KIR2DL4, LMNA, CDH17, MYG1, MECR, ATP1A1, CNGA1, GPHB5, CNGA3, SI, KRT6A, RNASE9, STK10, PTER, CLEC14A, INSC, NALCN, ADAMTS16, GAB2, SOX5, SLCO1B1, FIGNL1, PCSK2, GPRIN3, FAM111A, FAM47B, KIT, LRRK2, DOK2, ZDHHC12, MYH11, UBQLN3, ITPKB, CYP4F12, MIB1, PRDM9, CES3, TDG, GAL3ST4, LCOR, ELOVL3, OR51A4, OMD, PLD5, CDH9, PAH, IL21R, NTRK3, FOXJ2, RB1CC1, PRKCQ, RGS7, CHRM3, TRIM58, BST2, LRRC7, CHRM2, TAS2R1, OR5F1, CYLC1, KIAA1614, TP53, ERCC5, ZMAT3, CENPQ, FAM124B, FAM24A, PHAF1, KIR3DL1, NR1H4, REDIC1, UIMC1, HSD17B11, SCEL, OR9G4, PGAP1, GPR149, KLHL9, ADAMTS4, TUBA4A, SLITRK2, PPP2R1A, PABPC3, LRBA, EFEMP1, HECW1, OR10X1, ZNF706, CSMD3, OR8U3, GLRA3, AVPR1B, APTX, ELAPOR2, OR10G7, ADAMTS14, OR8J1, COL9A1, CLDN17, CYP7B1, CNBD1, CPXCR1, OR5D16, TBC1D21, DNAH3, CBLN4, ALG2, MTFMT, OR5B21, MUC17, ADGRB3, KLF15, TRAF1, CASP1, RYR2, KCNA3, SLC39A12, PLCXD3, ARMCX2, MMP16, ZDHHC23, EXOC4, LHFPL4, IFNA13, OR13C5, PENK, PAK3, TMEM176A, VAV3, OR1I1, ADCY2, PCDHB9, MC2R, SLC67A2, STAC3, PGLYRP4, PTPRT, ATP6AP1, GMCL1, C8orf76, SLCO1C1, ATF1, PSMC3, BCHE, BDKRB1, PSME1, OR5P2, ROR1, KCNIP3, COL22A1, OR2M2, SACK1A, USP21, HTATSF1, BRME1, DUSP19, SNX7, TACC3, FAM20B, GP2, SUMF2, SLC45A3, CCAR1, HAVCR1, H1-1, SLC18A1, DAD1, KRTAP19-4, PMPCB, OR11H6, H2BC21, GCNA, NEBL, SLC13A1, OTOP2, SF3A1, RFTN1, PRSS16, SCAMP3, AMBN, DLX2, ST18, RTP1, HOXD10, WFIKKN2, GALNT1, SLC28A2, ATG3, LAIR1, GPNMB, ZNF746, EMSY, ALG10B, ELAVL2, UBL4B, TINAG, CSN3, SPECC1, USP46, CDKN2C, OR4N2, WNT16, ADAMTS20, TMEM70, RGS18, MOGAT3, H2AC17, PLB1, PKP4, OR4K2, DDIT3, GZMA, OR4C46, C3orf22, TMPRSS3, CLEC4F, BBX, SNTG1, NTNG1, COL6A3, ARHGEF15, CETN1, OR10H1, TFAP2D, KCMF1, SCN3B, WBP2NL, GPX6, ZFPM2, MED19, CASP5, SPANXN3, PTCRA, RHBG, FLG2, IQGAP2, CDK5RAP1, OR11G2, FAM47A, UGDH, PEX5L, OR6B3, HNF1B, MADD, EIF3E, YOD1, ZNF804A, C7, GABRA6, NF1, LUZP4, NR1H3, VSIG2, BRCA1, OR52N5, AASDH, JCAD, CD163, SLC37A3, PCDHB13, TXNDC15, PRSS27, CRTAC1, ACTL8, ANKRD29, EPS8L3, TRIM23, THRAP3, RASSF2, STYK1, C9orf72, KBTBD7, TUSC3, PPP1R3A, LAMP3, OR2T34, PTGIS, OR4S2, STXBP5L, ANGPT1, AOC2, SLC24A2, WDR5B, EZH1, NEUROD4, H1-6, USH2A, LRRC15, SLC60A2, CRB1, HKDC1, TAS2R8, MANEA, KRTAP5-5, F2, IQCC, PKD1L1, KRTAP27-1, TMEM132D, CNTNAP5, MTTP, GPR119, KPRP, SLC39A11, OR5B2, KRT72, OR10A7, ZRANB2, CHMP4C, NLRP4, RIMS4, ZNF70, GRM1, OR5AK2, FOXP2, HACE1, SCML4, HAO1, EYA1, MGAT4C, APOD, CREBBP, KCNJ12, ARHGEF9, KRAS, CPN2, COL5A3, RAB28, OR4L1, EPB41L3, RPGRIP1, CNIH4, CDC27, ATP9A, CNTNAP2, TBX3, IRS4, ARID2, RB1, GPR141, OR5H2, TMOD2, CHML, TBX5, MCHR2, MFSD11, CRTAM, STUM, NACA, ACTRT1, CD163L1, KCNE4, INSR, DENND10, MMRN1, ZNF479, DEFB118, CBLC, B2M, MFAP3L, TCP11, MS4A1, ST3GAL3, PPM1E, ASB12, MAGEB16, KHDRBS2, PRRG3, KLK7, ERN2, TPO, MAGEA11, FBLN5, LIPI, SP100, ISX, RTN2, ST6GAL2, MYO3A, OR5B17, DNAAF4, KIF2B, GABRE, OLFML1, GET3, SDC1, SIGLEC12, DCUN1D4, NUF2, REG4, NPPB, OR6A2, NR4A2, BOLL, BFAR, ATP11C, HDAC11, UTP14A, SLC6A2, RNASE11, HMCN1, ITIH5, GRB2, MEST, PAPPA2, CCT8L2, BTBD3, NEXMIF, L1CAM, NLRP3, SALL4, CYP11B1, ST3GAL2, STAB2, CA14, BCL9, PRPH2, FEZ2, C19orf47, BDKRB2, MYCBPAP, ODAM, MRPS22, TSPYL1, FBXW7, GDF3, EPHA7, MYH10, HTR2C, PTGFR, FGF23, CCDC39, SLITRK3, TKTL1, OLFM3, ZNF236, OVGP1, AP1M2, QSOX2, PRAMEF12, OR56A1, GPR101, OR6C75, TBX4, LRP2, LZTS2, SPIN3, PCDH20, SPCS3, H2BC9, PROKR2, ZNF16, CORO2B, PAX3, TYW3, STARD6, PURG, EPDR1, IGSF22, DPP10, TTK, RHOA, FHL5, SLC10A2, PACS1, CAMK4, DACH2, WNT11, LRP1B, GNPAT, KCNS3, CEACAM7, ODAD2

Column: srep10204-s2.xls-IndividualClassifier_OV-Unnamed_5
Caption: Supplementary Information
Genes (109): BRCA1, CHUK, MUTYH, GSK3B, CHEK1, PDGFRB, HDAC1, MDM2, AKT2, BRCA2, GSK3A, MAPK1, LCK, EGFR, MSH6, MET, RRAS2, ILK, IRAK1, PTK2, MTOR, BRAF, SMAD2, AR, CSK, ERBB3, PAK1, PIK3CG, BCL2, MRE11, ESR1, ABL1, NRG1, CDK2, MAPK3, STAT3, CREBBP, JUN, TOP2A, RAF1, CTNNA1, BUB1, JUP, IGF1R, PIK3CA, EP300, TOPBP1, PRKDC, PCNA, NFKB1, SMAD3, TP53, CASP3, CDC42, JAK1, CHEK2, AKT1, MYC, IKBKB, MSH3, CCND1, CDK4, TSC2, ATM, BARD1, INSR, ERBB2, CDK5, MSH2, RFC1, APC, ERBB4, NF2, MLH1, FYN, RAD51, BMPR1A, ACVR1, RASA1, CREB1, RB1, JAK2, AURKA, EGF, CTNNB1, BUB1B, PSEN1, TGFBR2, IRS1, ATR, CDH1, RPS6KB1, PIK3R1, MAP2K4, STK11, RAD50, MAP2K1, SP1, FLNA, TRRAP, RELA, RAC1, KRAS, MAP3K11, VEGFA, CDK1, SRC, SMAD4, PMS2

Column: srep10204-s2.xls-IndividualClassifier_OV-Unnamed_6
Caption: Supplementary Information
Genes (97): KDR, HDAC2, GSK3B, RELN, SOS1, GAB2, JAK1, HIF1A, PTK2, PIK3R1, CASP3, IL2RA, JAK2, CSNK2A1, PTPRM, PTPN6, CA9, SRC, CTNNA1, APLP2, SMO, HRAS, CHUK, UBB, CTNNB1, PTEN, PRKCZ, GRB2, RHOA, PTPRF, JUP, ITGB4, PDGFRB, NDRG1, ERBB3, GAB1, EP300, APPL1, AR, CD19, SMAD7, ITGB3, SMAD4, ERBIN, IKBKB, EGF, CCND1, FYN, AKT1, GRIN2B, FLT1, GNA13, SHC1, LCK, HSP90AA1, IRS1, PAK1, VEGFA, IQGAP1, PIK3R2, EGFR, PTPN11, IL2, PICK1, CDH1, PTPN14, NF2, ERBB2, NFKB1, IL2RB, PSEN1, ESR1, CASP8, SMAD3, PIK3CB, PDPK1, PTPN1, PKD1, MUC1, IL2RG, RRAS2, RAC1, SMAD2, PPM1A, CTNND2, ITGA6, RPS6KB1, MAP2K4, JAK3, CDKN1B, HDAC1, MYC, PIK3CA, MS4A2, RAF1, VLDLR, DAB1

Column: srep10204-s2.xls-IndividualClassifier_OV-Unnamed_7
Caption: Supplementary Information
Genes (7): BRCA2, BRCA1, RB1, RBBP8, CCNE1, MYC, RNF144B

Column: srep10204-s2.xls-IndividualClassifier_OV-Unnamed_8
Caption: Supplementary Information
Genes (113): THSD7B, COL15A1, RP1L1, C2CD3, ZFPM2, F8, ZNF208, RPGRIP1, ADGRE3, MYO5C, VWF, ANK1, ZFHX4, COL22A1, STAB2, ST18, SAMD9L, ZNF638, LRP1, SPAM1, PODN, STXBP5L, PKD1L1, SCN10A, NCAN, HKDC1, EMSY, CYP7B1, NOTCH4, L1CAM, TMPRSS15, ZNF462, CACNA1C, ARHGAP36, CDH10, CACNA2D1, MYH13, RASGRF1, NLRP4, PLCB1, ARHGAP35, LAMA3, ATP11C, RIMS2, EPHA3, AHNAK2, MTCL1, MGA, GNPAT, NAV3, GLI1, SETD1A, ASXL3, CYP4A11, ANK2, MYH2, CHD4, ATP2B2, TRAPPC8, PLB1, HTR2C, ANK3, SYNJ1, CDH11, COL6A6, CPLANE1, KIT, PCLO, MAST2, ACTRT1, CYP11B1, TRRAP, TFAP2D, KCNH7, SCN2A, SMC1A, SPTB, HUWE1, MADD, NLRC5, CUL9, IL21R, SORCS3, DNAH10, SCN1A, EGFR, CELSR2, COL4A5, CACNA1D, FOCAD, TAF1, NUP210, PCDH15, ACACB, TG, KDM5C, GRIA2, ABCB4, CHD6, SLC8A3, COL7A1, SACS, TP53, ZFHX3, FAM120C, RB1CC1, FREM2, NEXMIF, CNTN1, KAT6B, DSC1, PXDNL, EPHA7
